Paper: PMC9259896
Source: Rummagene, which extracts columns of genes from supplementary tables. Genes are given as human symbols even where the study used another organism, and not in the table's order.

Column: Data_Sheet_1.xls-Delovni_list1-Title_Impaired_neurodevelopmental_genes_in_Slovenian_autistic_children_elucidate_the_comorbidity_of_autism_with_other_developmental_disorders
Caption: as possible causative (classes 3–5) in 1,031 genes listed in the SFARI database (SFARI-Gene_genes_01-11-2022release_03-23-2022export) (**Supplementary Table 1**)  Click here for additional data file
Genes (1025): HYDIN, UBN2, TET2, FRMPD4, CADM2, H1-4, RAB11FIP5, PCDHAC2, DLGAP1, OCRL, MYO5A, EN2, MYH10, PPP2CA, ARHGEF9, ASB14, UPF2, NFIX, UNC13A, KPTN, TBR1, NBEA, THRA, P4HA2, MEGF10, ALDH5A1, NCOA1, SLC1A1, NAA15, GLIS1, PHF3, CADPS, SETD5, BCL11A, CNTN3, NDUFA5, HRAS, GTF2I, CSMD1, UNC79, TBX22, CEP41, TMLHE, EPPK1, SLC25A39, SLC25A12, TRIP12, SHANK3, C12orf57, GABRG3, PCDHAC1, EXOC5, ARID1B, PCDH9, CCSER1, NUP155, MTF1, HDLBP, PER1, HTR3C, MYO1E, SUPT16H, NFE2L3, GABRA3, PPP2R5D, GABRB2, SPTBN1, ZNF548, DNMT3A, NXPH1, PTPRC, ADSS2, PLAUR, ESR2, MAOA, AKAP9, NIPA1, NFIA, PPM1D, PPP2R1B, TFB2M, HEPACAM, MAPT, MBD3, TCF7L2, RBFOX1, DDX3X, TRIO, NSD1, POLA2, HS3ST5, SOX5, DISC1, RALA, PHRF1, CLTCL1, SLC9A9, ARHGAP11B, SRCAP, UPF3B, CC2D1A, NTRK2, CDH22, DCC, NSMCE3, SNTG2, POU3F3, PCDHA12, EXOC6B, ADNP, ASMT, MBOAT7, BICRA, KATNAL2, TEK, DDX53, HLA-DRB1, PNPLA7, CELF6, TSLIG3C, PTGS2, BCKDK, GALNT8, RAB43, HERC2, MCPH1, PYHIN1, LMX1B, PAH, MDGA2, SYN2, APH1A, YWHAG, AMPD1, LRRC4C, MEIS2, DLX2, TAOK1, KAT2B, CPT2, UBE3A, PSD3, BRCA2, FOXP2, NRCAM, REEP3, NCAPH2, ANKRD17, LILRB2, LNPK, FBXO40, KDM5A, OR52M1, PCDHA10, SYNJ1, NAALADL2, PRKCA, CMPK2, ST8SIA2, KDM6A, SETD1B, PRKN, NIPBL, HDAC4, HNRNPH2, MSRA, DIP2A, CHRM3, HCFC1, NRXN3, RPS6KA3, PHF8, DST, CACNA1E, DAPP1, KCNC1, SMC3, MLANA, RLIM, SMARCA4, CDH13, PEX7, IQSEC2, CNTN4, SEMA5A, CYP11B1, TOP3B, PAX5, KCNS3, CDON, KAT6B, TRIM32, PPP5C, DRD1, TET3, CNKSR2, CACNA1A, SLC6A1, C15orf62, NEO1, SLC38A10, ALDH1A3, YY1, LDB1, SYT17, PAK1, GRM5, DNAH10, KATNAL1, CTNNB1, PCDHA7, FBN1, FBRSL1, SYCE1, TERB2, ACTL6B, KHDRBS2, LRBA, NRP2, CREBBP, ADCY5, SEZ6L2, CADM1, PRODH, XPO1, STAG1, TTN, RALGAPB, CACNA1G, IQGAP3, UNC80, DLG1, CLASP1, SCN9A, SLC7A3, VASH1, MCM6, SLITRK5, SLC1A2, SLC24A2, ARHGAP32, KCND2, PLCD4, FOXG1, PRKCB, KIAA1586, GPHN, LRP2, RAB2A, TNS2, VIL1, ZBTB20, AHDC1, CADPS2, NRXN2, FAT1, KCND3, CCDC91, PARD3B, CELF4, CAMK2A, CACNA1F, IL1RAPL1, KAT6A, KIZ, KIF1A, HNRNPF, RFX3, DMWD, ELAVL2, CTNNA3, UBR1, RORB, HLA-B, CTTNBP2, BTRC, SAE1, STK39, DPP10, BICDL1, CSNK1G1, SCN1A, KIRREL3, DOCK4, PCDHA5, OTX1, DMD, ZWILCH, FHIT, HUWE1, RGS7, DVL3, ZNF18, SIN3B, KIAA0232, PAPOLG, MSANTD2, MBD4, CLCN4, MYLK, MYH4, ATP1A1, DLX6, DPYSL2, NR2F1, TCF20, ANXA1, SLC45A1, APBA2, APBB1, SLC6A3, PCDHA8, HOXA1, CAPRIN1, POT1, NLGN4Y, SYNGAP1, EXT1, NLGN3, FBXO11, SORCS3, CHKB, DNER, DAGLA, CASK, MIB1, GALNT10, AR, GNB1L, MACROD2, ADORA3, DUSP15, SLC25A27, MTOR, KMT2E, MKX, CNTNAP3, SYN1, CACNA1D, DMXL2, LRRC1, STYK1, TRAPPC2L, CAMK4, ABAT, TRAPPC9, HSD11B1, LIN7B, PRKAR1B, SLC22A15, ASH1L, RAD21L1, ZMYM2, METTL26, DPYD, TNRC6B, NCKAP1, RSRC1, ZFYVE26, AMT, SPEN, CEP135, ELP4, WNT1, DLL1, CDK19, ZMIZ1, GSTM1, SBF1, CLN8, TM4SF19, EGR3, NR4A2, GAS2, CACNA1C, SHANK1, NEXMIF, HMGN1, AGO3, ATP6V0A2, ANKS1B, C4B, RERE, DPP6, CGNL1, ELAVL3, CD276, GPX1, CSNK2A1, SYNE1, DPYSL3, SERPINE1, DNAH17, ERMN, SSRP1, CTCF, CIC, MARK1, PIK3R2, USP15, ATP1A3, DOCK1, DPP3, ZBTB16, GPD2, NIPA2, GPC6, MAP1A, NR3C2, PCDHA13, TFE3, GNAI1, HERC1, SRPRA, TUBGCP5, TBC1D23, CNTN5, TRIM33, RFX4, KDM1B, INPP1, ZNF827, CCNG1, BST1, WWOX, CCIN, ZC3H11A, KDM5C, GRIK3, PREX1, DLX3, CACNA1I, MEMO1, PHF7, SGSH, PCDHA11, DPP4, DYRK1A, PDK2, AHNAK, ST7, SLC22A9, SON, AP1S2, RAI1, PRKD1, GRIA1, OR2T10, INTS1, EEF1A2, CDK8, NUP133, RFX7, CECR2, PLXNA4, IL1R2, CIMAP1D, DLG4, GALNT2, EBF3, LRRC4, DMPK, PCDH10, CHD1, ACHE, SASH1, GDA, PPFIA1, NRXN1, PTPN4, FXN, WDFY3, NTRK3, NR1D1, KRT26, GRIA3, PCDHA2, TBC1D5, CELF2, RAD21, PPP1R1B, ZSWIM6, NF1, EP400, CCNK, DYDC1, SMG6, TBL1XR1, SATB1, CACNA2D1, DIXDC1, HLA-DPB1, H2BC11, PACS1, TSC1, FABP5, HLA-G, SMARCC2, RIMS3, AZGP1, NINL, PPP1R9B, AP2S1, GABRA4, LRP1, WAC, WDR26, CNTN6, ARID2, CMIP, OFD1, ICA1, GRIK2, PLN, RAC1, TRIM23, FAN1, JARID2, SF3B1, OXT, SYP, HCN1, EPHB2, GABRB3, KANK1, SLC9A6, KCNJ15, DLGAP3, MYO16, FEZF2, KDM4C, AGO2, SLC6A4, RIT2, CNGB3, YTHDC2, PLXNB1, ROBO2, PHF21A, GRIN2B, DEAF1, AGAP5, CAMK2B, DOCK8, CHAMP1, NAV2, RPS6KA2, MYO9B, FABP4, ZNF292, CYFIP1, PSMD12, SYT1, KIF14, NUAK1, JMJD1C, ZBTB7A, SYAP1, GRIA2, OXTR, LRFN5, TBX1, ASPM, DOLK, AGBL4, TRPC6, SIN3A, ASTN2, MED13, HLA-A, SOD1, HDAC8, NOVA2, MAPK3, HNRNPUL2, MRTFB, DLG2, CNOT1, DSCAM, PEBP4, CSDE1, RNF25, BTAF1, CSNK2B, MYO5C, TM9SF4, MSX2, TPO, CORO1A, PITX1, RAPGEF4, VPS13B, GFAP, MAOB, LAMA1, PRPF39, ACTN4, KNG1, KMT2A, GPR85, NTNG1, PTEN, ITGB3, ADSL, FGFR1, SETD2, CPZ, DNAH3, ESRRB, VSIG4, USP9Y, AVPR1B, NACC1, PJA1, IRF2BPL, SRGAP3, GLO1, RORA, KLF16, PHF2, EHMT1, HECW2, CUL7, MET, TSPOAP1, PIK3CA, CHMP1A, PCDH11X, CACNA1H, WASF1, GNAS, SATB2, DDHD2, PAK2, ARHGEF10, TERF2, CDC42BPB, NCKAP5, OPHN1, EIF4E, PRKDC, PPP3CA, ZNF385B, KMT2C, SLC7A5, PCDH19, RIMS1, CD99L2, NEGR1, EP300, KCNJ10, XPC, ZNF774, CHD8, OTUD7A, AGTR2, USP9X, PRICKLE1, ENPP1, TRAPPC6B, ZNF517, PTPRT, GRIP1, KCNB1, ZNF626, CACNA1B, SMARCA2, CCDC88C, TRAF7, GABBR2, AFF2, AVPR1A, BIRC6, DLGAP2, PTBP2, MBD1, TSHZ3, XRCC6, PCCA, SCP2, SIK1, SHOX, WNK3, KCNQ3, CNTNAP4, CHD2, KDM6B, RHEB, ARNT2, PCM1, VWA7, SCN8A, PRKD2, QRICH1, ACE, SAMD11, SLC35B1, CDH8, DRD3, FMR1, CD38, MYT1L, SLCO1B3, YEATS2, OR2M4, CA6, TCF4, GNB2, PTPRB, TAF1, NUDCD2, CTNND2, ILF2, SOX6, CUL3, COL28A1, ASXL3, FOXP1, MNT, MEF2C, BRSK2, ZMYND11, ELOVL2, OR1C1, DYDC2, LAMB1, EFR3A, STXBP5, ALG6, TMEM134, NFIB, MFRP, KMT5B, SYBU, SNAP25, FGF13, ZNF559, GRID2, GRID2IP, USP45, TLK2, PCDH15, TSPAN17, CHD7, SLC4A10, RNF38, GRIK4, CIB2, NXF1, PON1, ACTB, KRR1, LRFN2, SLC12A5, PLCB1, SMC1A, ATP10A, AGO1, SNX14, VAMP2, TANC2, CHRNB3, RNF135, GRID1, SLC6A8, AUTS2, CEP290, CYLC2, SPP2, DIP2C, PCDHA4, NCOR1, FGF14, BRAF, CARD11, TAOK2, CTNNA2, MUC12, ARX, UBE2H, SNX5, MEGF11, CUX2, CPEB4, TECTA, FCRL6, ADK, BCAS1, UBE3C, CSNK1E, POGZ, SND1, PAFAH1B2, PCDHA1, MED13L, ATP2B2, RELN, BRWD3, DHCR7, SLC29A4, CLIP2, ADRB2, FRK, MSL3, DYNC1H1, HNRNPD, DIPK2A, ASAP2, NSD2, SPARCL1, NTRK1, BRD4, GALNT14, NPAS2, ZNF804A, SET, KANSL1, TSPAN7, CDH10, SCN2A, AHI1, POMGNT1, TDO2, SKI, SDC2, PHIP, KCNA2, SLC7A7, PTPN11, ADCY3, HTR1B, ANK3, LEO1, ITSN1, PCDHA6, VDR, CASZ1, SPAST, GIGYF2, BBS4, GPC4, GGNBP2, WDFY4, ZNF713, THBS1, PIK3CG, LDLR, HECTD4, EPC2, AGAP1, MUC4, NLGN2, CYP27A1, KCNQ2, CUX1, INTS6, RASSF5, PER2, ERG, CDH11, HNRNPU, PACS2, PTK7, KCTD13, RBM27, MTHFR, EMSY, ACY1, MYH9, ANK2, CHD3, ERBIN, RPL10, BCORL1, CX3CR1, CNTNAP2, GIGYF1, USH2A, MECP2, SETD1A, RIMS2, LAS1L, MCM4, TMEM39B, ADA, AGAP2, TRRAP, LEP, SCFD2, AGO4, ITPR1, SMURF1, PCDHA9, GUCY1A2, GLRA2, CCT4, WWP1, CHRNA7, KIF5C, EXOC3, TBC1D31, SLC27A4, CDK13, PATJ, AGMO, ETFB, IL1RAPL2, SOS2, SRSF11, FGA, UBR5, CAPN12, IGF1, ZC3H4, STXBP1, ZNF462, PDE1C, KIF13B, GRIK5, LZTR1, KDM3B, GRM7, MYOCD, TBCK, KCNK7, VEZF1, DRD2, PBX1, PRICKLE2, PHF12, SETBP1, SCAF4, PXDN, GRIN1, TM4SF20, NLGN4X, ADORA2A, KDM4B, CACNB1, DEPDC5, CDKL5, GBE1, ANKRD11, GATM, UNC5D, KDM5B, DDX23, SMAD4, ABCA7, PLXNA3, CNTNAP5, ATRX, HNRNPK, SETDB1, PCCB, GRIN2A, EIF4G1, EXOC6, CNOT3, ABCA13, PCDHA3, POMT1, P2RX5, POLR3A, MBD6, LZTS2, NLGN1, ELP2, HIVEP2, BRINP3, DHX30, STX1A, TBL1X, CHM, SH3RF3, TAF1C, MBD5, MSR1, EIF3G, CDH9, SETDB2, PDCD1, RANBP17, GPR37, TSC2, CNR1, BAZ2B, DDC, PRUNE2, ABCA10, CACNA2D3, SHANK2, RHOXF1, DENR, SYNCRIP, PRR12, TTI2, UIMC1, SGSM3, TAF6, GALNT13, HTR3A, NTNG2, KCNMA1, MAGEL2, RAB39B, ZMYND8, TSPAN4, FAM47A, FBXO33, MED12L, NKX2-2, PTCHD1, HOMER1, HNRNPR, YWHAE, IMMP2L, SCN4A, PAX6, CACNB2, USP7, ARHGAP5, FRG1, TRPM1, HIVEP3

Column: Data_Sheet_1.xls-Delovni_list1-Unnamed_2
Caption: as possible causative (classes 3–5) in 1,031 genes listed in the SFARI database (SFARI-Gene_genes_01-11-2022release_03-23-2022export) (**Supplementary Table 1**)  Click here for additional data file
Genes (240): FOXC1, STT3B, NUBPL, MPI, PIGG, RBBP8, ACSM1, LMAN2, CIT, TBX2, PIGO, GFM1, PEX6, IARS1, SEPSECS, PAK3, SURF1, CPAP, GNE, POLR2A, PCGF2, FBXL4, RUSC2, ACER3, MAST1, WDR73, SOX4, TBCD, CC2D2A, PPP1CB, CHD4, FAT4, MXRA5, TMEM161B, SIX3, MOGS, MPDZ, TRAIP, ATP6AP2, SLC6A17, SLC12A6, ABHD5, MCCC2, ARSF, PUS3, PGAP1, CHD1L, CDC45, KCNK4, MKS1, INPP5E, METTL5, RBMX, SHMT2, MACF1, PPP1R12A, ARID1A, TBC1D20, DCHS1, PRMT7, COG6, ADAMTS10, NDST1, TG, SQSTM1, PDE5A, MYH8, TUBGCP2, MED23, PGAP3, WDR81, TMEM63A, ZNF407, ADNP2, FERRY3, RARS1, SLC25A5, TMEM94, GATAD2B, RIN2, PIGV, CERT1, ZNF30, RTN4IP1, RECQL4, CHRFAM7A, DOCK3, TET1, ATP8A2, ASB11, WASHC4, STRADA, ACSL4, TDP2, SMPD4, FMN2, BRPF1, CARS1, SRPX, ZNHIT3, RPGRIP1L, CYFIP2, KCNC3, TRMT1, KLHL15, KCNH1, HMBS, ZBTB11, NEDD4L, RAB40AL, TMEM231, KATNB1, EMX2, LINGO1, PDHX, ANOS1, TREX1, ARHGEF2, ERCC6, PI4K2A, SIK3, ERC1, PTS, VPS11, PIGM, SPTBN4, MED17, TRIM71, PCDH12, TUSC3, MADD, MAPK8IP3, KCNK9, LIN7C, BRF1, RIC1, PIGW, TKT, DYM, CEP152, PUF60, TSEN15, KCNQ5, SOX10, VARS1, NALCN, PLAA, TIMM50, KIF7, SMARCB1, CWF19L1, GLS, PIGK, ATR, MAF, NFASC, ALMS1, ALKBH8, UMPS, EED, KAT8, ABCD1, SYNGR1, RNF113A, TNIK, MAGT1, RTN4R, RTTN, TUBG1, ANO3, MANBA, ATF5, KMT2D, ATP5MK, ZNF674, ELMOD1, AHSG, L1CAM, ZNF142, NHS, VARS2, GRIA4, WDR45, ATAD3A, MAP4, ARHGEF6, TELO2, BLTP1, KIF11, ZNF335, KMT2B, GTPBP2, RNF13, PIGC, KDM2B, HNMT, DIPK2B, FRRS1L, CLTC, GPT2, BCAP31, SLC6A16, TPP1, KCNJ1, DIP2B, PRSS12, PIGN, ZEB2, KIDINS220, OTUD6B, KATNA1, GNPAT, VILL, PLA2G6, GRM1, ASXL2, EDC3, TRAPPC12, SAMD9, CLCN7, VWA3B, RBMX2, KRAS, RBM28, SNRPB, PC, IQSEC1, MED25, OSGEP, ST3GAL3, PIGL, H1-4, PDE4D, WIPI2, NSUN2, WDR83, CNOT2, WARS2, EPB41L1, SLC1A3
